Paper: PMC4207800
Source: Rummagene, which extracts columns of genes from supplementary tables. Genes are given as human symbols even where the study used another organism, and not in the table's order.

Column: ppat.1004418.s008.pdf-0-Name
Caption: expression was normalized to the internal control 18S rRNA. PCR primers are listed in **Table S4**  Primer sequences for qRT-PCR. (PDF)  Click here for additional data file
Genes (16): IL17RA, IL13, TRAF6, CCL1, ISG15, IFI27, TNFRSF4, OAS1, DDIT4L, ACKR3, CD40, IL9, IL17B, MX1, IRF4, IL17RB
